Paper: PMC7081708 (part 2 of 2)
Gene lists read by software from the paper's tables and supplementary files (Rummagene). Names were converted to human gene symbols, whatever the organism studied; row order is not kept.

Column: 13148_2020_836_MOESM1_ESM.xlsx-Table_S3-Unnamed_12
Caption: eighteen men (n = 36 samples) with either moderate or high-grade prostate cancer (Fig. **1**)  Additional File 1. Supplementary Tables S1, S2, S3, S4, S5, S6
Genes (1431): A2M AATF ABCA4 ABCA9 ABCB4 ABCC1 ABCC5 ABCC8 ABHD12 ABHD2 ABI3 ABL1 ABRACL ABTB3 ACSL1 ACTA2 ACTBL2 ACTC1 ACTG2 ACTN4 ACTRT2 ADAMTS12 ADAMTS6 ADAMTS9 ADCY3 ADCY8 ADD3 ADGRA1 ADGRA3 ADGRD1 ADGRL3 ADGRL4 ADH7 ADSS2 ADTRP AEN AFAP1 AFAP1L2 AFDN AGAP3 AGO2 AGPAT5 AHCYL1 AHDC1 AHI1 AHNAK2 AJAP1 AKAP1 AKAP6 AKR1C3 AKT3 ALDH1A2 ALDH1A3 ALG14 ALPL AMER2 AMOTL2 AMZ1 ANAPC11 ANAPC13 ANAPC7 ANGPT2 ANGPTL3 ANGPTL4 ANK1 ANK3 ANKAR ANKRD11 ANKRD17 ANKRD34A ANKRD35 ANKRD44 ANKRD6 ANO2 ANPEP ANXA11 ANXA3 AOAH AOPEP AP2B1 AP2M1 AP5Z1 APBA2 APBB2 APCDD1L APOBEC4 APOL2 APOL6 AQP1 ARF4 ARHGAP12 ARHGAP17 ARHGAP18 ARHGAP22 ARHGAP24 ARHGAP26 ARHGAP42 ARHGAP6 ARHGDIA ARHGDIB ARHGEF10 ARHGEF10L ARHGEF17 ARHGEF3 ARHGEF37 ARHGEF7 ARID1B ARID3A ARID5B ARL4D ARL8B ARMC2 ARMC9 ARNT2 ARPP21 ARSB ARSG ASAP1 ASAP2 ASB13 ASPNAT ASPSCR1 ATG5 ATL2 ATOSA ATP11A ATP11C ATP1A1 ATP2A2 ATP2B1 ATP6V1B2 ATP6V1H ATP9B ATXN2 ATXN7 AUTS2 AXIN2 B3GALT4 BACE1 BACH2 BAG6 BANP BARX2 BATF BBX BCAR3 BCAS3 BCAS4 BCAT1 BCL11A BCL3 BCL6 BCOR BEST3 BHLHE40 BICD2 BLNK BMPR1B BOC BRD4 BRD9 BRI3 BRINP2 BTBD19 BTNL8 C10orf90 C12orf75 C1QL1 C1QTNF7 C1RL C1orf21 C20orf204 C20orf96 C22orf31 C2CD2 C2CD3 C2orf80 C6orf132 C8orf58 CABLES1 CACNA1D CACNA1H CADM2 CADPS CALD1 CALML5 CAMK2B CAMTA2 CAPN3 CARD11 CARM1 CASS4 CAST CASZ1 CBFA2T3 CBX4 CCAR1 CCDC102B CCDC171 CCDC182 CCDC190 CCDC57 CCDC85B CCDC88C CCHCR1 CCL8 CCN1 CCND2 CCNY CCR7 CCRL2 CD34 CD81 CD93 CDC14B CDC42EP1 CDC42EP3 CDH10 CDH12 CDH17 CDH2 CDH22 CDH23 CDH4 CDK14 CDKL1 CDKN2C CDKN3 CDYL CELF4 CENPP CEP126 CEP250 CEP68 CEP78 CFAP69 CHCHD6 CHLSN CHN2 CHP2 CHPT1 CHRM3 CHRNA1 CHST12 CHST4 CHSY1 CIRBP CITED2 CKAP4 CLCN4 CLCN6 CLEC11A CLEC3A CLMN CLPSL2 CMC2 CMIP CNN2 CNN3 CNNM3 CNOT1 COBLL1 COL12A1 COL13A1 COL18A1 COL1A1 COL4A2 COL5A1 COL6A3 COL8A2 COL9A2 COMMD7 CORO2B COX4I2 CPA2 CPA3 CPAMD8 CPLX1 CPZ CRAMP1 CRB2 CREBBP CRIM1 CRIPTO3 CRISPLD2 CRYBG3 CRYM CSF1 CSMD1 CSNK1D CSNK1G2 CSRNP3 CSRP2 CST7 CTBP1 CTBP2 CTIF CTNNA3 CTPS2 CTSB CTSC CTSH CUBN CUL3 CUX1 CXXC5 CYP1B1 CYP26B1 CYRIA CYRIB CYSTM1 CYTIP CYTL1 DAB1 DACT2 DACT3 DAGLA DCBLD2 DDAH1 DDX24 DDX39A DENND2B DENND3 DEPDC5 DEPTOR DERL1 DGCR2 DGLUCY DHODH DHRS7C DIDO1 DIO2 DIP2C DISC1 DLG2 DLGAP1 DLGAP2 DLGAP4 DLK1 DMAP1 DMBX1 DMD DMKN DNAAF5 DNAH10 DNAH5 DNAJA4 DNAJB6 DNAJC1 DNAJC11 DNAJC15 DNAJC5B DNMT3A DOCK9 DOK5 DOP1B DPYSL3 DRAM1 DRD2 DRG1 DST DTNBP1 DTX1 DUS2 DUSP14 DYRK1A EBF1 EBF3 ECT2 EDNRA EEF1AKMT2 EEF2K EEPD1 EFHC1 EGFLAM EGFR EGLN1 EGR3 EHBP1L1 EHD2 EIPR1 ELAVL1 ELAVL4 ELF1 ELFN1 ELK4 ELL ELP2 EMC1 EMILIN2 ENAM ENC1 ENGASE ENTPD1 ENTPD8 EOGT EPAS1 EPB41L1 EPB41L2 EPDR1 EPHA4 EPHA6 EPHB2 EPHB3 EPHB6 EPS8 ERCC6 EREG ERGIC1 ERICH1 ERLIN2 ERMARD ESD ESPNL ETS1 ETV6 EVA1C EVL EVX1 EVX2 EXOC3L4 EXOC6 EXTL3 EYA1 EYA4 F2 FABP6 FAM107A FAM107B FAM131A FAM163A FAM180A FAM181A FAM204A FAM222A FAP FAR2 FBLN2 FBN1 FBXL14 FBXL7 FBXO17 FBXO24 FBXO32 FCRL5 FEM1B FERMT3 FGF1 FGF13 FGF14 FGF20 FGFR2 FGGY FHAD1 FHIP2A FHIT FHL2 FIS1 FLNB FLVCR2 FMN1 FMNL3 FNBP1 FNBP4 FOXC1 FOXF2 FOXN3 FOXP1 FOXP2 FOXQ1 FRMD4A FRMD4B FRMPD2 FRZB FSTL4 FTO FURIN FUS FUZ FYN FZD1 FZD4 GABRB3 GABRD GAK GALNT13 GALNT16 GALNT2 GALNT5 GALNT9 GANC GAREM2 GAST GATD3 GDF10 GDPD2 GEM GFPT2 GFRAL GGACT GJA5 GJB6 GLCCI1 GLCE GLI3 GLIS1 GLRX5 GLYATL2 GMDS GNA11 GNA12 GNAQ GNB1 GP9 GPATCH2L GPER1 GPIHBP1 GPNMB GPR107 GPR21 GPRC5C GRAMD2B GREB1 GRHL1 GRK2 GRK5 GRTP1 GSDME GSE1 GTF2I H4C16 H4C2 H6PD HABP4 HAUS7 HAVCR2 HDAC4 HDAC9 HDC HEATR5A HEYL HHIPL2 HIC1 HJV HLF HMGCLL1 HMHB1 HNF1B HOMER2 HOPX HOXA7 HOXA9 HOXB3 HOXD10 HOXD9 HR HRH1 HSD11B1 HSD17B14 HSPA12A HTR1D HTR2B HYDIN ICAM5 IDO1 IFFO1 IFFO2 IFITM1 IFNGR2 IFT81 IGF1 IGF1R IGF2 IGF2R IGFBP2 IGFBP4 IGFBP7 IL12A IL16 IL1R1 IL1R2 IL1RAPL2 IL21R IL34 IL36R IL37 INHBA INPP4B INPP5A INSL3 INTS10 INTS11 INTS7 IQANK1 IQCE IQGAP2 IRF2 IRF2BP2 ISL1 ITIH2 ITPKA ITPR2 IVL JAKMIP2 JARID2 JCAD JCHAIN JRK KALRN KANK2 KANK4 KCNAB1 KCNAB2 KCNE4 KCNJ3 KCNJ6 KCNJ8 KCNJ9 KCNK3 KCNN1 KCNQ2 KCNQ5 KCNT1 KCNT2 KCTD10 KDM2B KDM4B KDM4C KIAA0513 KIAA0930 KIAA1217 KIF1A KIF1B KIF25 KIRREL1 KLF6 KLHL13 KLHL14 KLHL26 KLHL5 KMT2A KRT35 KRT36 KRT39 KRTAP13-4 KRTAP5-9 KSR1 LAMA1 LAMA4 LAMC1 LAP3 LASP1 LAT2 LATS1 LDAH LDLRAD4 LECT2 LETM2 LFNG LGALS3 LGI4 LGR6 LHFPL6 LHPP LIMK1 LIMS2 LIPC LMCD1 LMNTD1 LMO2 LMO4 LMO7 LONP2 LPAR5 LPP LRCH1 LRCH3 LRCOL1 LRFN5 LRIG3 LRMDA LRP1 LRP5 LRRC3 LRRC32 LRRC34 LRRFIP1 LRTM1 LSAMP LSP1 LYPD3 LZTFL1 LZTS2 MAB21L3 MAD1L1 MAML2 MAN1C1 MAP1B MAP1LC3A MAP1LC3B2 MAP3K7 MAP3K7CL MAP7D3 MAPK3 MAPK4 MARK2 MAT2B MATN2 MB21D2 MBNL2 MBNL3 MBP MCF2L MCF2L2 MCPH1 MCTP1 MCTP2 MCU MECOM MED25 MEF2C MEF2D MEGF11 MEI1 MEIS2 MEOX1 MET MFGE8 MFHAS1 MGAT4C MGLL MGMT MGRN1 MIA3 MICAL2 MICALL1 MICALL2 MID1 MIDEAS MIDN MIER1 MINDY1 MINDY4 MISP MKNK2 MLLT1 MLLT11 MLPH MMEL1 MMP1 MMP11 MMP19 MN1 MNAT1 MOB2 MOB3A MOB3B MOCS1 MOK MPP3 MPPED1 MPRIP MRPL21 MRPS10 MRPS22 MRPS5 MRTFB MRTO4 MSI2 MSX2 MTCL3 MTHFD2L MTPN MTUS1 MUC17 MXRA7 MXRA8 MYDGF MYH9 MYL12A MYL6 MYO16 MYO18B MYO1E MYO5B MYOF N4BP1 N4BP3 NAB1 NACC2 NARS2 NAV1 NAV2 NBEA NCAM1 NCF2 NCOA1 NCOR2 NCS1 NDEL1 NDRG1 NEBL NEDD1 NEDD4L NEK6 NELL2 NEU2 NEURL3 NFASC NFATC4 NFKBIE NFXL1 NGEF NGFR NHEJ1 NHERF2 NID2 NINJ2 NKD2 NLN NMD3 NMT2 NMUR1 NOSTRIN NOTCH1 NOTCH3 NOVA1 NOX5 NPAS3 NPFFR2 NPHP4 NPTX2 NR0B1 NR1D1 NR1I2 NR2F1 NR3C1 NR3C2 NRCAM NREP NRG1 NRG3 NRXN2 NSG1 NSMCE1 NSMCE2 NT5C3A NTF3 NTRK2 NTRK3 NUAK1 NUBPL NUP210 NXN OAF OARD1 OAZ1 OAZ2 OGN OLFM3 OMA1 OPTC OR10D3 OR8G1 OSBPL5 OSBPL9 OTUD3 OTUD7A P2RY10 P3H2 PABPN1L PACSIN2 PAG1 PALLD PAM PAPPA PAPPA2 PARD3B PARP3 PBX1 PCCA PCDH7 PCDHAC2 PCSK6 PCSK7 PDE1C PDE3B PDGFRA PDHA1 PDLIM4 PDLIM7 PDXK PDZD2 PDZRN3 PELI2 PEMT PFN1 PGS1 PHF2 PHLDB1 PHLDB3 PIEZO2 PIK3AP1 PITPNC1 PITX1 PITX2 PIWIL4 PKDCC PKIB PKIG PKN1 PLAAT2 PLAC9 PLAT PLCB3 PLCL1 PLEC PLEKHA7 PLEKHG3 PLEKHG4B PLEKHG5 PLK3 PLS1 PLSCR4 PLXDC1 PLXNA1 PLXNB2 PLXND1 PMEPA1 POFUT3 POFUT4 POLR1A POLR2L POP4 POPDC2 POR POT1 POU5F1B PPFIA1 PPFIBP2 PPM1A PPM1H PPP1CC PPP1R12B PPP1R18 PPP1R37 PPP2R1A PPP2R3A PPP2R5C PPP5C PPTC7 PRAG1 PRDM1 PRDM16 PRDM5 PRDM8 PREX1 PRKAG2 PRKAR1A PRKAR1B PRKCB PRKCE PRKCZ PRKX PRL PRLR PROSER2 PROX1 PRPF4 PRPSAP2 PRR5L PRRX1 PSME3IP1 PSMG3 PTCH1 PTGR3 PTK2 PTPRD PTPRE PTPRK PTPRS PURA PVR PXDC1 PXDN R3HDML RAB5C RABL6 RAD51B RADIL RALGAPA2 RALGPS1 RAP1GAP2 RAP2A RAPGEF2 RASA3 RASSF5 RBFOX1 RBM15 RBM19 RBM33 RBM47 RBMS1 RBPJ RBPMS RBPMS2 RC3H2 RCAN1 RCVRN RD3 RDH5 REEP1 REPIN1 RERE RERG RETREG1 RFPL4B RFTN1 RFX8 RGL1 RGS12 RGS4 RGS7BP RHOD RHOU RIMS1 RMI2 RNASET2 RND3 RNF213 RNF216 RNF217 ROBO2 ROBO4 ROR2 RORA RPL29 RPL37A RPTOR RRAS2 RSAD2 RTKN2 RTN4 RUNX3 RUSC2 RUVBL1 RXFP2 RXRA S100B S1PR3 SAMD12 SAMD4A SARDH SARNP SASH1 SBF2 SBNO2 SCAP SCARB1 SCHIP1 SCN9A SCO1 SDC2 SDCBP2 SDK1 SDK2 SEC11A SEC14L1 SEC24D SEC61G SEL1L2 SELE SEMA5A SEMA6A SEMA7A SENP5 SERPINA12 SERPINH1 SFRP1 SGK1 SGMS1 SH2B3 SH3BGRL3 SH3BP4 SH3BP5 SH3KBP1 SH3RF1 SH3RF3 SH3TC1 SHANK2 SHH SHISAL1 SHISAL2A SHOC2 SHROOM3 SIK1 SIK3 SIL1 SIPA1L1 SIRAL2 SIX1 SIX2 SKI SLA SLC12A7 SLC12A8 SLC13A4 SLC14A2 SLC15A3 SLC16A12 SLC17A2 SLC1A2 SLC1A4 SLC1A7 SLC22A11 SLC22A23 SLC23A2 SLC25A18 SLC25A25 SLC26A7 SLC29A1 SLC2A1 SLC35F4 SLC38A1 SLC40A1 SLC45A4 SLC4A2 SLC51B SLC68A1 SLC6A11 SLC6A19 SLC6A3 SLC7A1 SLC8A1 SLC8A3 SLC9A3 SLC9C1 SLC9D1 SLCO2A1 SLCO3A1 SLCO4A1 SLIT3 SLTM SLX4IP SLX9 SMAD1 SMAD3 SMARCA2 SMARCD1 SMC6 SMCO2 SMIM2 SMIM23 SMOC2 SMTN SMURF1 SNAP47 SNTA1 SNX18 SOCS2 SORBS1 SORCS2 SORL1 SPATA21 SPATS2L SPDYC SPECC1 SPIDR SPINK6 SPMIP3 SPON2 SPOP SPOPL SPP1 SPSB1 SPTBN1 SQLE SRP68 SRRM5 SRSF5 SSBP3 SSC5D SSU72L6 ST18 ST3GAL3 ST6GAL1 ST8SIA5 STAMBP STAMBPL1 STARD13 STAU2 STING1 STK10 STK24 STK3 STK32B STK32C STK38L STK40 STOX2 STRN4 STX1B STX2 STX7 STXBP6 SUB1 SULT1B1 SULT1E1 SUMF1 SUN1 SUSD1 SUSD2 SUSD6 SVEP1 SVIL SWAP70 SYDE2 SYNC SYNE1 SYNE2 SYNJ2 SYNPO2 SYT6 SYT9 TACC1 TACC2 TACSTD2 TADA2B TAF4 TAFA2 TAGLN TANK TARS2 TAS2R19 TAT TBC1D1 TBC1D14 TBC1D16 TBC1D22A TBC1D2B TBC1D5 TBX5 TCAF1 TCEAL4 TCF4 TCF7L2 TCOF1 TCTN1 TDO2 TEAD1 TEAD3 TEAD4 TEK TENM3 TENM4 TES TEX44 TFDP1 TG TGFB2 TGM2 TGM3 TGOLN2 THAP10 TIAM1 TIAM2 TJAP1 TLCD5 TLE1 TM4SF4 TMCC2 TMCC3 TMEM101 TMEM108 TMEM131 TMEM132E TMEM134 TMEM204 TMEM244 TMEM247 TMEM44 TMEM51 TMEM63A TMEM87B TMPRSS11A TMSB4X TNC TNFAIP3 TNFRSF18 TNFRSF1A TNFRSF8 TNFSF15 TNFSF4 TNNT3 TNRC6B TNS1 TNS3 TNXB TOB1 TOX2 TP53AIP1 TP53TG5 TPM1 TPM4 TPRG1 TRABD2B TRAF1 TRAF3IP2 TRAF3IP3 TRAK2 TRAM2 TRAPPC10 TREM1 TRIM2 TRIM29 TRIM47 TRIM62 TRIM71 TRIO TRIQK TRPM8 TSC2 TSHZ2 TSKU TSPAN17 TSTD1 TTC28 TTC7B TTF2 TTI1 TXNRD1 TXNRD3 UACA UBAC2 UBE2H UBE2QL1 UBR4 UBXN11 UBXN4 UEVLD UGT2A1 UPB1 UPP1 UQCC4 URI1 USP10 USP25 USP3 USP36 USP43 USP6NL USP7 UST UTRN UXS1 VAC14 VAMP5 VAT1L VAV2 VGLL4 VIPR2 VKORC1 VMA21 VOPP1 VPS37B VPS37C VSTM4 VWA5A VWA5B1 VWDE WARS1 WBP1L WDR1 WDR27 WDR37 WDR64 WDR81 WDR93 WIPF1 WIPI2 WLS WNK1 WNK2 WNK3 WSB2 WWP2 WWTR1 XDH XRCC3 XXYLT1 XYLT1 YBEY YEATS2 YES1 YJEFN3 YPEL5 ZBTB16 ZBTB38 ZBTB7C ZC2HC1C ZC3H12C ZC3H14 ZC3H3 ZCCHC14 ZDHHC14 ZDHHC17 ZDHHC18 ZDHHC7 ZEB1 ZFP92 ZHX1 ZHX2 ZMIZ1 ZNF217 ZNF341 ZNF365 ZNF366 ZNF385B ZNF396 ZNF438 ZNF45 ZNF516 ZNF536 ZNF608 ZNF697 ZNF703 ZNF704 ZNF740 ZNF827 ZPLD1 ZZEF1

Column: 13148_2020_836_MOESM1_ESM.xlsx-Table_S5-Unnamed_11
Caption: eighteen men (n = 36 samples) with either moderate or high-grade prostate cancer (Fig. **1**)  Additional File 1. Supplementary Tables S1, S2, S3, S4, S5, S6
Genes (22): BNC2 CCN1 CDYL2 CHRNA1 CTBP2 EDARADD FMN1 GAD1 KCNE4 MSX2 NR2F1 NXN PARVB PF4V1 PRDM8 PRKCE SERPINB6 SNAP47 SPATA18 TFAP2A WFDC1 ZNF608

Column: 13148_2020_836_MOESM1_ESM.xlsx-Table_S5-Unnamed_12
Caption: eighteen men (n = 36 samples) with either moderate or high-grade prostate cancer (Fig. **1**)  Additional File 1. Supplementary Tables S1, S2, S3, S4, S5, S6
Genes (23): BNC2 CCN1 CDYL2 CHRNA1 CTBP2 EDARADD FMN1 GAD1 GSE1 KCNE4 MSX2 NR2F1 NXN PARVB PF4V1 PRDM8 PRKCE SERPINB6 SNAP47 SPATA18 TFAP2A WFDC1 ZNF608

Column: 13148_2020_836_MOESM1_ESM.xlsx-Table_S6-Supplementary_Table_S6_Primer_sequences_for_quantitive_RT-PCR
Caption: eighteen men (n = 36 samples) with either moderate or high-grade prostate cancer (Fig. **1**)  Additional File 1. Supplementary Tables S1, S2, S3, S4, S5, S6
Genes (5): EDARADD ESR1 GAPDH HPRT1 PITX2
